Gene lists read by software from the paper's tables and supplementary files (Rummagene). Names were converted to human gene symbols, whatever the organism studied; row order is not kept.

Genes (31): BMP5, LTBP4, PRF1, PIK3R3, IL10RA, TNC, FGF9, CMKLR1, LIFR, HLA-DOA, AHNAK, RORB, NTF3, NR2F1, IL16, MASP1, SFTPD, PCSK2, ELANE, PRKCB, FGF13, RBP4, CMTM5, LCN6, JAK2, OGN, PDGFRA, GHR, VIPR2, EDNRB, ROBO3
Column: JO2021-5345181.nxml--IRG_1
Caption: regression on the TCGA-training set and selected 37 IRGPs in the final risk model (**Table 2**)  Model information about IRGPsMICBBIRC5GIPRIL9RFLT4ANGPTL6FGF1GALR2AGERTNFSF11CSF2PSMD8APOBEC3HVAV2CST4LHBIL13RA2NOX4ESM1SPP1MPLTCF7L2RAC3OXTRTOR2ACALCRLDLL4FCGR3A

Genes (28): TNFSF11, ANGPTL6, IL9R, GIPR, BIRC5, MICB, GALR2, NOX4, IL13RA2, APOBEC3H, FGF1, AGER, CALCRL, VAV2, MPL, RAC3, ESM1, OXTR, FLT4, SPP1, DLL4, FCGR3A, PSMD8, TOR2A, TCF7L2, CSF2, LHB, CST4
Column: JO2021-5345181.nxml--IRG_2

Paper: PMC8331311
